Paper: PMC11093208
Gene lists read by software from the paper's tables and supplementary files (Rummagene). Names were converted to human gene symbols, whatever the organism studied; row order is not kept.

Column: CAS-115-1551-s006.xlsx-Table_S2-Unnamed_1
Genes (47): LRRC46, GRTP1, CXCL6, RASGRF1, PRDM11, PM20D1, ST6GALNAC2, LOXL3, C2orf72, SCG5, JPH3, ASGR2, ATP4A, THY1, NAT16, AKR1C2, TNFAIP6, BTN3A1, LY75, LIN7A, FAM184A, PHYHIPL, DACT1, CKMT1A, NEK11, OR1Q1, ELOVL2, COLEC11, FGFR3, LCE2D, GCSAML, CSF2, WNT7B, ASCL4, ZNF518A, ALDOB, FXYD7, TF, ADAMTS5, NPAS3, SPATA4, ANKRD7, PATJ, CX3CL1, ARMC2, SELE, RSPH1

Column: CAS-115-1551-s005.xlsx-Table_S3-Unnamed_1
Genes (30): THY1, MPZL2, RADIL, TNFAIP6, COL16A1, TRO, CDH15, PAPLN, COL11A2, CD93, SELP, RGL3, SELE, CCL5, FAM234A, PVR, ICAM1, FBLN7, CX3CL1, FBLN5, RASEF, AKAP9, DEFB118, BICRA, SALL2, VCAM1, DDR1, CXCL8, DMP1, LAMC1
